Paper: PMC7397869
Gene lists read by software from the paper's tables and supplementary files (Rummagene). Names were converted to human gene symbols, whatever the organism studied; row order is not kept.

Column: supp_gr.258228.119_Supplemental_Table_S1-S2_JDeditt.xlsx-S1_ChIP-seq_info-Unnamed_1
Caption: Supplemental Material
Genes (132): KLF5 ATF7 SPI1 NFYB ZZZ3 ZNF207 MTA3 TBL1XR1 NR2F1 PAX8 HSF1 NFIC USF1 IRF3 BCL11A SIX5 MEF2A BATF STAT1 ZBED1 GATAD2B NFYA MAX BRCA1 ESRRA ZNF217 RAD21 PKNOX1 MTA2 TCF7 HCFC1 EZH2 CHD1 ZNF687 ZFP36 IKZF2 ETS1 STAT5A SMAD5 TBP ZEB1 RUNX3 BACH1 ZNF592 CHD2 REST ZNF384 NBN NRF1 CEBPZ ELK1 EBF1 E4F1 E2F8 CBX5 ETV6 IRF5 EED POLR2A NFATC1 BCLAF1 RBBP5 CBX3 IKZF1 NFE2 ARNT HDAC2 TAF1 YBX1 NR2C2 MLLT1 ELF1 CREM ASH2L TARDBP SRF SIN3A MAZ UBTF ZNF143 ZSCAN29 NFXL1 MEF2B NR2C1 EP300 TRIM22 RB1 HDGF SMARCA5 CTCF YY1 TBX21 ZNF24 USF2 CBFB MEF2C ZBTB40 KDM1A RCOR1 SMC3 RAD51 RXRA BMI1 MXI1 JUND RELB DPF2 PAX5 STAT3 ARID3A IRF4 ZNF622 RFX5 FOXK2 PBX3 WRNIP1 SKIL CUX1 E2F4 ATF2 ZBTB33 BHLHE40 NFATC3 GABPA CHD4 TCF12 JUNB CEBPB BCL3 MYB SMAD1 MAFK

Column: supp_gr.258228.119_Supplemental_Table_S1-S2_JDeditt.xlsx-S2_motif_info-Supplemental_Table_S2_All_TFs_with_JASPAR_motif_and_associated_motif_cluster_used_in_this_study
Caption: Supplemental Material
Genes (130): USF2 KLF16 TCF7L2 RUNX1 USF1 E2F7 NFYA MNT MXI1 ESRRA ELK1 ELF1 LEF1 TEAD2 HEY1 CREB3 NR2C2 REST ZBED1 GATA1 MEF2B POU5F1 RELB NR2F2 TF ATF4 NEUROD1 ETV4 ARID3A PAX5 TCF4 ELF4 ZNF143 SRF FOXJ2 MITF ZBTB33 YY1 ETV6 CTCFL MAFK PKNOX1 ETS1 E2F8 ZFX ZNF263 HLTF JUNB PBX3 MAX ATF3 MEF2A SP2 ZNF24 RFX1 KLF13 GMEB1 ATF7 NFIC NFE2 HES1 MGA NRF1 FOSL1 TEAD4 IRF9 ZBTB7A JUN SP1 TCF12 NR3C1 MAFF NFYB ZNF740 JUND ZNF282 ETV1 RXRA POU2F2 CREM BHLHE40 MAFG SREBF2 NR4A1 GFI1B ZEB1 SPI1 MEF2C MEF2D FOS STAT1 IRF2 NFATC3 CREB3L1 E2F6 E2F1 HMBOX1 NFE2L2 RFX5 NFATC1 CEBPB HINFP CEBPD ARNT IRF1 MEIS2 SREBF1 FOXA1 CUX1 NR2F6 ATF1 GATA2 CEBPG GABPA CTCF TFDP1 PBX2 FOXK2 TBX21 E2F4 MYBL2 IRF3 EBF1 MYC ZNF384 THAP1 SOX6 NR2F1 EGR1 TBP
